Paper: PMC9033586 (part 3 of 6)
Source: Rummagene, which extracts columns of genes from supplementary tables. Genes are given as human symbols even where the study used another organism, and not in the table's order.

Column: 41556_2022_866_MOESM4_ESM.xlsx-10-Unnamed_25
Caption: from nine patients with a neoplasm and nodal FL samples from ten patients (Fig. **1**)  Supplementary Tables 1–23
Genes (133): ABCA10 ABCA6 ABCA8 ABCA9 ADAMTSL2 ADAMTSL3 ADH1B AEBP1 ALDH1A1 ANGPTL1 APOD BICC1 BOC C1R C1S C3 C7 CCDC102B CCDC80 CD302 CD74 CDH11 CFH CHRDL1 CNTFR CNTN1 COL15A1 COL1A2 COL3A1 COL6A1 COL6A2 COL6A3 COLEC12 CXCL12 CXCL14 CYBRD1 CYGB DAAM1 DCN DEPP1 DPT EFEMP1 EMILIN1 EMP1 ENG EPB41L2 EPHX1 F3 FBLN1 FBLN5 FGF7 FGL2 FHL2 FMO2 FRMD6 FZD7 GAS6 GGT5 GPC3 GSN HLA-DRA HLA-DRB1 HSPG2 IGF1 IGFBP3 IGSF10 INMT ITIH5 KCTD12 LAMA2 LAMA4 LAMB1 LAMC1 LDB2 LIFR LRP1 LRRN3 LTBP4 LUM MAN1A1 MATN2 MFAP4 MGP MPZL1 MRC2 MXRA5 NEGR1 NFIA NFIB NOVA1 NPC2 NR2F1 NRP1 OLFML1 PCOLCE PDGFRA PIK3R1 PLAGL1 PLEKHH2 PLTP PREX2 PROS1 PSAP PTGDS PTN RARRES1 RARRES2 RSPO3 SAMHD1 SELENOP SERPINE2 SERPINF1 SERPING1 SFRP1 SGCE SLC40A1 SLIT2 SLIT3 SMARCA2 SNAI2 SPOCK1 SPON2 SPRY1 SPTBN1 SRPX SSPN SVEP1 TFPI TMEM119 TMT1A TNFSF13B TSHZ2 USP53

Column: 41556_2022_866_MOESM4_ESM.xlsx-10-Unnamed_31
Caption: from nine patients with a neoplasm and nodal FL samples from ten patients (Fig. **1**)  Supplementary Tables 1–23
Genes (201): A1BG A2M ADGRF5 AGT AMOTL1 ANKRD29 ANO1 ANTXR1 APCDD1 APOC1 APOE ARHGAP15 ARHGAP18 ARHGDIB ASPN BBLN BGN BTG1 CADM1 CALM1 CCDC102B CCDC3 CD9 CDC42EP5 CFH CH25H CHN1 CIRBP CISD1 CLEC11A COL12A1 COL16A1 COL1A1 COL1A2 COL3A1 COL4A1 COL4A2 COL5A1 COL6A3 CYP1B1 DAAM1 DAXX DKK3 DOK6 EDNRA EGR2 EGR3 EMILIN1 ENAH ENC1 ENDOD1 ENG EPHA3 EPS8 EVA1B EVL F2R F5 FABP5 FAM13C FBLIM1 FHL3 FOXC1 FOXC2 FOXP1 FOXS1 FRMD4A FRZB FXYD5 GADD45A GAMT GATA3 GATA6 GGT5 GNG11 GOLGB1 GUCY1A1 GUCY1A2 H1-0 HBEGF HES1 HES4 HEYL HLA-B HMGN1 HSPA1A HSPA1B HSPB1 ID4 IDS IER3 IER5L IFIT3 IGFBP7 INAFM1 ING1 ITGA1 ITGA11 ITGA8 ITGB1 ITM2C ITPRIPL2 KCNJ8 KHDRBS3 LAMP5 LMO4 LPL LRRC17 LTBP1 MAML2 MAP1B MARCKSL1 MATN2 MDK MICAL2 MYH10 MYH9 NACA NAP1L1 NDRG2 NES NHERF2 NLRP1 NR2F2 NSD3 NTM NUCKS1 PDE1A PDGFRB PDLIM3 PFDN5 PHLDA1 PHLDB1 PLEKHH2 PLXDC1 PMEPA1 PPFIBP1 PRKAR2B PRSS35 PSIP1 PTMS PTN PWWP2A RAB13 RAPGEF5 RBP1 RGS4 RGS5 RHOC SBSPON SCN4B SCN7A SEMA3A SEMA5A SERPINE1 SESN3 SH3GLB1 SHOX2 SLC38A2 SMC4 SMIM3 SOCS5 SPARC SPARCL1 SPATS2L STK17B STMN1 SUCNR1 SULF1 SVIL SVIP TCEAL3 TCIM TENT5A TGFB3 THBS4 THY1 TIMP1 TJP1 TMEM100 TMEM119 TMEM165 TMSB10 TMSB4X TNC TNFAIP3 TPM4 TSC22D1 TSC22D3 TSHZ2 TSPAN5 TSPYL2 TTC3 TWIST1 UACA UPP1 VMP1 WLS ZBTB38 ZEB2 ZNF704

Column: 41556_2022_866_MOESM4_ESM.xlsx-10-Unnamed_37
Caption: from nine patients with a neoplasm and nodal FL samples from ten patients (Fig. **1**)  Supplementary Tables 1–23
Genes (313): A2M ABCC9 ACTA2 ACTN1 ACTN4 ADAMTS1 ADAMTS4 ADGRF5 ADISSP ADRA2A ANGPT1 ANGPT2 ANKRD29 ANP32B AOPEP APOC1 APOE APOLD1 ARHGAP10 ARHGAP15 ARHGAP42 ARHGAP6 ARHGDIB ARHGEF17 ARID5A ARID5B ARPC5 ASAP1 ATF3 ATF4 ATP5MC2 AVPR1A B2M BATF3 BGN BIRC3 BMP2 BRD2 BTF3 BTG1 CADM1 CALD1 CALM2 CAV1 CAV2 CAVIN2 CCDC102B CCL19 CCL2 CCL21 CCL8 CCN1 CCN2 CD36 CD44 CDKN1A CEP85L CFL1 CHCHD10 CHN1 CITED2 CLSTN2 CNN2 CNN3 COBLL1 COL18A1 COL4A1 COX4I2 COXFA4L2 CRIM1 CSRP1 CTSC DAAM1 DDX3X DDX5 DEGS1 DNAJA1 DNAJB1 DNAJB4 ECRG4 EDNRA EDNRB EEF1D EGR1 EIF3E EIF3H EIF4A1 ENAH EPAS1 EPHX1 EPS8 ESAM EZR FABP4 FABP5 FADS3 FAM13C FAM162B FBLIM1 FERMT2 FHL2 FHL5 FILIP1L FKBP5 FOSB FOXO3 FRZB FUS FXYD6 GAPDH GBP1 GEM GGT5 GJA4 GPM6B GUCY1A1 GUCY1A2 GUCY1B1 H2AX H2AZ1 H3-3B HES1 HES4 HEXIM1 HIF1A HLA-A HLA-B HLA-C HLA-F HNRNPA1 HNRNPA3 HOPX HSP90AA1 HSP90AB1 HSPA1A HSPA1B HSPA8 HSPB1 HSPD1 ICAM1 ID4 IER3 IER5 IER5L IFITM1 IFITM2 IGFBP5 IGFBP7 IL32 ING1 INPP4B IRAG1 IRF1 IRF8 ISG15 ISYNA1 ITGA1 ITGA7 JAG1 JUN KCNJ8 KHDRBS3 KIF5B LACTB LAPTM4B LBR LGI4 LHFPL6 LMCD1 LMO4 LMOD1 LONRF1 LRRFIP1 LURAP1L MAFF MAP1B MAP3K20 MARCKSL1 MAT2A MDK MEF2C MPRIP MRGPRF MRPL32 MT1E MT1F MTHFD2 MYH9 MYL12A MYL9 MYLIP MYLK MYO1B NABP1 NACA NAP1L1 NCK2 NCKAP5 NDRG2 NES NEURL1B NEXN NFKBIA NFKBIZ NHERF2 NOTCH3 NPM1 NR2F2 NT5DC2 NUCLEOLIN OAZ2 PABPC1 PAG1 PALLD PARM1 PAWR PDE1A PDGFA PDLIM1 PDLIM3 PELO PFDN5 PHLDA1 PMEPA1 PPP1R10 PPP1R12A PPP1R12B PPP1R14A PPP1R15A PRKAR2B PRXL2A PSME1 PTGER3 PTK2 PTMA RAB13 RACK1 RAP2A RAPGEF5 RASL11A RBM8A RBP5 RBPMS REM1 RERG RGS16 RGS5 RHOB ROCK1 ROCK2 RRAD RSRP1 SBDS SELENOM SEMA4C SEMA5A SEPHS2 SERTAD1 SET SLC25A25 SLC25A5 SLC38A2 SLC7A2 SLCO3A1 SMAP2 SMC6 SMIM10 SOCS1 SOCS3 SORBS3 SOX4 SPATS2L SPECC1 SSTR2 STEAP4 STOM SYNPO2 SYTL2 TACC1 TAGLN TCIM TCP1 TGFB1I1 TGFBI TIMP3 TINAGL1 TJP1 TM4SF1 TMEM176A TMEM176B TNC TNFAIP3 TOB1 TPM1 TPM4 TRNP1 TSPYL2 TUBA1B TUBA1C TWIST1 UBE2E1 UBE2S UBXN1 UGCG UPP1 VASP VCAM1 VCL VMP1 ZBTB16 ZEB2 ZFAND5 ZFP36

Column: 41556_2022_866_MOESM4_ESM.xlsx-10-Unnamed_43
Caption: from nine patients with a neoplasm and nodal FL samples from ten patients (Fig. **1**)  Supplementary Tables 1–23
Genes (514): A2M ABCC9 ABTB1 ACTA2 ACTB ACTN1 ACTN4 ADAMTS9 ADAP2 ADCY3 ADGRF5 ADIRF ADISSP AIG1 ALKBH7 ANGPT1 ANGPT2 ANKRD10 ANKRD29 ANO1 ANP32B AOC3 AP2M1 APBB2 APEX1 APOLD1 ARHGAP1 ARHGAP10 ARHGAP15 ARHGAP29 ARHGAP42 ARHGAP6 ARHGDIB ARHGEF12 ARHGEF17 ARHGEF7 ARL3 ARL6IP4 ARPC1A ARPC2 ARPC3 ARPC5 ASAH1 ASAP1 ATOX1 ATP1B2 ATP5F1A ATP5F1B ATP5F1D ATP5F1E ATP5IF1 ATP5MC2 ATP5MC3 ATP5ME ATP5MG ATP5MK ATP5PO ATP6V1G1 AVPR1A B2M B3GNT2 BANF1 BAX BCAM BCL2 BGN BST2 BTF3 BTG1 C12orf57 C1QTNF1 C1orf54 C5orf24 CALD1 CALM2 CAMK2N1 CAP2 CASQ2 CAV1 CAV2 CAVIN2 CCDC3 CCDC85B CCND1 CCND2 CCR10 CD151 CD36 CD59 CDH6 CDKN1B CFL1 CHCHD10 CHN1 CHURC1 CITED2 CLIC1 CLMN CNGA1 CNN3 COBLL1 COL18A1 COL4A1 COL4A2 COL5A3 COL9A1 COMMD7 COX4I1 COX4I2 COX5B COX6A1 COX6B1 COX6C COX7A1 COX7A2 COX7B COX7C COX8A COXFA4L2 CPE CPM CRIP1 CRIP2 CRTC3 CSNK1E CSPG4 CSRP2 CTBP2 CUTA CYC1 CYSTM1 DAAM2 DDT DEK DGKH DKK3 DLC1 DNAJC8 DUT DYNC1LI2 DYNLT3 ECRG4 EDF1 EDNRA EDNRB EEF1A1 EEF1D EFHD1 EGFLAM EHD2 EIF3D EIF3E EIF3G EIF3H EIF3K EIF4G2 ELOB ENPEP EPAS1 EPB41L1 EPN2 EPS8 ESAM ETS1 EVA1B EZR FAAP20 FABP4 FABP5 FAM13C FAM162B FAM241A FARP1 FAT1 FAU FBLIM1 FBXO32 FILIP1 FILIP1L FIS1 FJX1 FKBP4 FOXS1 FRMD3 FRY FRZB FXYD6 GAPDH GBP4 GJA4 GJC1 GPAT2 GPR20 GPR4 GPRC5C GRK5 GUCY1A1 GUCY1A2 GUCY1B1 H2AZ1 H3-3A H4C3 HES4 HEY2 HIF1A HIGD1B HINT1 HIP1 HLA-A HLA-B HLA-C HLA-F HMGB1 HMGN2 HNRNPA1 HNRNPA3 HNRNPM HNRNPR HOPX HOXB2 HOXC9 HRC HSPA2 HSPB1 ID1 ID3 ID4 IER5 IFI27 IFIT2 IFIT3 IFITM1 IFITM2 IFITM3 IGFBP2 IGFBP7 IK IL32 IL34 IMPA2 INPP4B IRAG1 ISG15 ISYNA1 ITGA1 ITGA4 ITGA7 ITGB1 ITM2C JAG1 JAK1 KAZN KCNE4 KCNJ8 KIAA0040 KIRREL1 KITLG KLHDC8B KLHL23 KNOP1 KTN1 LBH LDHB LGALS1 LGALSL LGI4 LHFPL6 LIMS1 LINGO1 LPL LPP LRRC32 LURAP1L LZTS1 MAGED2 MAP1B MAP3K20 MAP3K7CL MAP4K4 MAPRE2 MCAM MDK MEF2C MFGE8 MGLL MGST3 MICOS10 MICOS13 MIF MPRIP MRPS18B MSRB3 MT-ATP6 MT-CO1 MT-CO2 MT-CO3 MTHFD2 MXI1 MYBBP1A MYH9 MYL12A MYL6 MYL9 MYLIP MYLK MYO1B NAB1 NACA NAP1L1 NAPA NBDY NCK2 NCKAP5 NDRG2 NDUFA1 NDUFA12 NDUFA13 NDUFA6 NDUFB10 NDUFB11 NDUFB2 NDUFB4 NDUFB7 NDUFS2 NDUFS6 NDUFS7 NDUFS8 NES NET1 NEURL1B NFASC NHERF2 NOTCH3 NR2F2 NRARP NREP NRIP2 NSA2 NT5DC2 NTN4 NUDT4 OAZ2 OLA1 OLFML2A OPTN P2RY14 PABIR1 PACSIN2 PARK7 PARM1 PAWR PC PDE1A PDE5A PDGFA PDGFRB PDHB PEAK1 PELO PFDN5 PFN1 PGAM1 PGF PHB2 PHLDA1 PIP5K1B PKIG PLCE1 PLCL1 PLEKHH3 PLS3 PLXDC1 PMEPA1 POLR2G POMP POPDC2 PPIA PPP1R12A PPP1R14A PRKAR2B PRKG1 PRXL2A PSMA7 PSMB3 PSMB6 PSMD4 PSME1 PSME2 PTEN PTK2 PTMA PTMS PTP4A3 PTPRE RAB13 RABGAP1 RACK1 RALBP1 RAP2A RAPGEF5 RASGRP2 RASL11A RASL12 RBP1 RBP5 RBPMS RBPMS2 RCAN2 RCSD1 REM1 RERG RGS16 RGS5 RHOB RHOC RNF152 ROCK1 ROCK2 RPAIN RRAD RSU1 SEM1 SEMA5A SERPINB6 SERPINI1 SF3B5 SH3BGRL SH3KBP1 SH3PXD2A SKP1 SLC12A2 SLC25A3 SLC25A5 SLC25A6 SLC7A2 SLC8A1 SLCO3A1 SMAP1 SMAP2 SMC6 SMIM10 SNRK SNRPD2 SORBS3 SORT1 SOX4 SPARC SPARCL1 SPATS2L SPECC1 SRP9 SSTR2 STEAP4 STOM SUMO2 SYF2 SYNE2 SYNPO2 SYTL2 TAGLN TAX1BP1 TBC1D1 TBX2 TCIM TDO2 TES TESC TGFB1I1 TGFBI THY1 TINAGL1 TJP1 TLE1 TLN1 TM4SF1 TMEM204 TMEM273 TMEM38B TMEM47 TMSB4X TNS1 TNS3 TOB1 TPI1 TPM1 TPM2 TPM4 TSC22D1 TSR3 TUBA1A TUBA1B TUBA1C UACA UBA2 UBE2E1 UBXN1 UQCR11 UQCRB UQCRC2 UQCRH UTRN VASP VCL VPS28 VSTM4 WFDC1 WNT6 YWHAH ZEB2 ZFHX3 ZNF22 ZNF428 ZNF580 ZNHIT1

Column: 41556_2022_866_MOESM4_ESM.xlsx-10-Unnamed_49
Caption: from nine patients with a neoplasm and nodal FL samples from ten patients (Fig. **1**)  Supplementary Tables 1–23
Genes (537): A1BG A2M ABTB1 ACTA2 ACTB ACTG2 ACTN1 ACTN4 ACTR3 ADAMTS1 ADAMTS9 ADAP2 ADCY3 ADIRF ADRA2A AIG1 AK1 AKAP1 ALKBH7 ANAPC16 ANGPT1 ANGPT2 ANGPTL4 ANKRD29 ANP32B AOC3 AOPEP APOLD1 ARHGAP17 ARHGAP29 ARHGEF17 ARHGEF25 ARHGEF7 ARID5A ARL3 ARL5B ARL6IP4 ARPC1A ARPC2 ARPC5 ATF3 ATF4 ATP1A2 ATP1B2 ATP1B3 ATP2B4 ATP5F1A ATP5F1B ATP5F1D ATP5MC2 ATP5ME ATP5MG ATP5MK ATP5PO AURKAIP1 AVPR1A B3GNT2 BAG1 BCAM BCAS2 BGN BTF3 BTG1 BTG2 C11orf96 C12orf75 C1QTNF1 CABIN1 CACNA1A CACNA1H CALD1 CALM2 CAMK2G CAMTA1 CAP1 CAP2 CAPZA2 CASQ2 CAV1 CAV2 CAVIN1 CAVIN3 CCDC107 CCDC3 CCL8 CCND1 CCNH CCNI CD151 CD9 CDH6 CDK2AP2 CDKN1A CDS2 CFL1 CHCHD10 CHCHD2 CHLSN CHML CHURC1 CKB CKMT2 CKS2 CLMN CNGA1 CNN1 COBLL1 COL18A1 COX14 COX17 COX20 COX4I1 COX4I2 COX5B COX6A1 COX6C COX7A1 COX7A2 COX7A2L COX7B COX7C COX8A COXFA4 COXFA4L2 CPM CREM CRIM1 CRIP1 CRIP2 CRTC3 CRYAB CSDE1 CSPG4 CSRP1 CSRP2 CTBP2 CTDSPL CYC1 CYCS CYSTM1 DAAM2 DACT3 DBI DDIT3 DDIT4 DDT DMD DMPK DNAJB1 DNAJB4 DNAJB9 DNAJC27 DOCK8 DSTN DUSP8 DYNLT1 ECH1 ECRG4 EDIL3 EDNRA EEF1A1 EEF1B2 EEF1D EFHD1 EHBP1L1 EHD2 EIF3D EIF3H EIF3K EIF3L EIF4A3 EIF4B EMD ENTPD3 EPAS1 EPN2 ESAM ETS2 EZR FABP4 FABP5 FADS3 FAM107B FAM162B FARP1 FAT1 FAU FBXL13 FBXO32 FHL5 FILIP1 FIS1 FKBP4 FKBP5 FLNA FOXC1 FOXC2 FRMD4A FRY FRZB GADD45A GADD45B GADD45G GAPDH GJA4 GJC1 GLRX5 GNAS GPR20 GPRC5C GSTK1 GSTP1 GUCY1A1 GUCY1B1 GUK1 H2AX H2AZ1 H4C3 HACD1 HADH HAGH HAPLN3 HCFC1R1 HES1 HES4 HEXIM1 HEY2 HEYL HIF1A HINT1 HIPK2 HMGN2 HNRNPA1 HOPX HRC HRH2 HSDL2 HSP90AA1 HSP90AB1 HSPA1A HSPA1B HSPB1 HSPB2 HSPD1 HSPE1 ID1 ID3 ID4 IER2 IER5 IER5L ILK INF2 INPP4B INPP5A IRAG1 ISG15 ISYNA1 ITGA7 ITGA8 JAG1 KANK2 KAZN KCNA5 KCNAB1 KCNE4 KCNMB1 KIAA0040 KLF11 KLF2 KLHL23 KTN1 LAMA5 LBH LDHB LGALSL LGI4 LIMS2 LINGO1 LITAF LMOD1 LPP LRRC10B LRRC32 LSM2 MAFF MAGED2 MAP1B MAP3K20 MAP3K7CL MAPRE2 MAT2A MCAM MDH2 MEF2C MEF2D MFGE8 MGLL MGST2 MGST3 MOB2 MPRIP MRGPRF MRPL32 MRPL33 MRPS6 MSN MSRB3 MT-ATP6 MT-CO1 MT-CO2 MT-CO3 MT-CYB MT-ND1 MT-ND2 MT-ND4 MT-ND5 MT1A MT1E MT1M MT1X MT2A MTHFD2 MXI1 MYH11 MYH9 MYL6 MYL9 MYLIP MYLK MYO1B MYO1C MYOCD MYOM1 NACA NBDY NBEAL1 NDRG2 NDUFA12 NDUFA5 NDUFAB1 NDUFB10 NDUFB2 NDUFB4 NDUFB7 NDUFB8 NDUFS5 NDUFS6 NDUFS8 NES NET1 NEURL1B NEXN NFASC NIBAN1 NIPSNAP2 NMD3 NME4 NOL3 NOTCH3 NPNT NR4A2 NRARP NRGN NRIP2 NT5C3B NT5DC2 NTF3 NTN4 NTRK2 NTRK3 NUDT4 OAZ2 ODC1 OLA1 OLFML2A OR51E1 PABIR1 PALLD PARM1 PAWR PBXIP1 PDCL3 PDE3A PDE5A PDGFA PDK4 PDLIM3 PDLIM5 PDLIM7 PFDN5 PFN1 PGF PGM5 PHB2 PHLDA1 PHLDA2 PHLDB2 PICALM PIP5K1B PKIG PLAAT3 PLCB4 PLEKHO1 PLN PLS3 PMEPA1 POMP PPIA PPM1L PPP1CB PPP1R12A PPP1R12B PPP1R12C PPP1R14A PPP1R15A PPP1R1A PPP2R5A PRKG1 PRMT9 PRPH PTK2 PTMA PTP4A3 RAB13 RAB20 RABGAP1 RAMP1 RAPGEF5 RASAL2 RASGRP2 RASL11A RASL12 RASSF1 RBM24 RBPMS RBPMS2 RCAN2 RCSD1 RERG RERGL RGS16 RGS3 RGS5 RGS6 RHOB RNF152 ROCK1 ROCK2 RRAD RRAS SBDS SBSPON SELENOK SELENOW SEPHS2 SERPINI1 SERTAD1 SERTAD3 SGCA SH3BGRL SIVA1 SKP1 SLC25A25 SLC25A3 SLC25A4 SLC25A5 SLC25A6 SLC38A1 SLC8A1 SLMAP SMARCD3 SMIM10 SMIM12 SMTN SNCG SNRK SNTA1 SORBS1 SORBS2 SORBS3 SORT1 SPARCL1 SPECC1 SPEG SSTR2 SUSD5 SYNE2 SYNGR2 SYNM SYNPO2 SYPL1 SYTL2 TAF7 TAGLN TBC1D1 TBX2 TGFB1I1 TGFBI TINAGL1 TLE1 TLN1 TMEM38B TMEM51 TNS1 TOB1 TPM1 TPM2 TPM4 TSC22D1 TTLL7 TUBA1C UBA2 UBB UBE2M UBE2S UBXN1 UQCR11 UQCRB UQCRC2 UQCRH UQCRQ UTRN VASP VCL VDAC2 WDR1 WFDC1 WTIP YBX1 YBX3 YWHAQ ZFAND5 ZFHX3 ZNF141 ZNF331 ZNF503

Column: 41556_2022_866_MOESM4_ESM.xlsx-10-Unnamed_55
Caption: from nine patients with a neoplasm and nodal FL samples from ten patients (Fig. **1**)  Supplementary Tables 1–23
Genes (579): A1BG A2M ABTB1 ACTA2 ACTB ACTG2 ACTN1 ACTN4 ACTR3 ACYP1 ADAP2 ADIRF AKAP1 ALKBH7 ANAPC11 ANAPC16 ANGPT1 ANGPT2 ANKRD29 ANP32B ANXA6 AOC3 AOPEP APBB2 APOLD1 ARHGAP10 ARHGAP29 ARHGDIB ARHGEF17 ARHGEF25 ARHGEF7 ARID5A ARL3 ARL6IP4 ARPC1A ARPC2 ARPC5 ATP1A2 ATP1B2 ATP2B4 ATP5F1A ATP5F1B ATP5F1C ATP5F1D ATP5IF1 ATP5MC1 ATP5MC2 ATP5MC3 ATP5ME ATP5MG ATP5MJ ATP5MK ATP5PB ATP5PD ATP5PF ATP5PO ATP6V1G1 AURKAIP1 B3GNT2 BAG1 BANF1 BBLN BCAM BGN BRK1 BTF3 C11orf58 C12orf57 C1QTNF1 C1QTNF2 C1orf54 C22orf39 CABIN1 CABP1 CACNA1A CALD1 CALM2 CALM3 CAMK2G CAMTA1 CAP1 CAP2 CAPZA2 CASC3 CASQ2 CAV1 CAV2 CAVIN1 CAVIN3 CCDC107 CCDC3 CCND1 CCNI CCT3 CD151 CD82 CD9 CDH6 CDKN1B CDS2 CFAP36 CFL2 CHCHD10 CHCHD2 CHLSN CHMP2A CHMP4C CHURC1 CISD3 CLMN CNBP CNGA1 CNN1 COA3 COBLL1 COL18A1 COMMD6 COX14 COX17 COX20 COX4I1 COX4I2 COX5A COX5B COX6A1 COX6B1 COX6C COX7A1 COX7A2 COX7A2L COX7B COX7C COX8A COXFA4 COXFA4L2 CPM CRIM1 CRIP1 CRIP2 CRTAP CRTC3 CRYAB CSDE1 CSRP1 CSRP2 CTDSPL CUTA CYC1 CYSTM1 DACT3 DBI DCTN2 DCTN3 DDT DEK DGKH DKK3 DMD DSTN DUT DYNLT1 ECH1 ECI1 ECRG4 EDF1 EDNRA EEF1A1 EEF1B2 EEF1D EEF2 EFHD1 EHD2 EIF2S3 EIF3D EIF3E EIF3G EIF3H EIF3K EIF3L EIF4B ELOB ENTPD3 EPAS1 EPN2 ESAM FABP4 FABP5 FADS3 FAM107B FAM162B FARP1 FAT1 FAU FBXL13 FBXO32 FDFT1 FHL5 FILIP1 FIS1 FKBP4 FKBP5 FLNA FMC1 FOXS1 FRY FRZB GAMT GAPDH GHITM GJA4 GJC1 GLRX5 GNAS GPR20 GPRC5C GSTK1 GSTP1 GUCY1A1 GUCY1B1 GUK1 H1-2 H4C3 HACD1 HADH HAGH HCFC1R1 HES4 HEY2 HINT1 HLA-F HMGB1 HMGN2 HNRNPA1 HOPX HOXB2 HRC HRH2 HSDL2 HSPB1 HSPB2 ID1 IGFBP7 IK ILK INAFM1 INPP4B IRAG1 ISYNA1 ITGA7 ITGA8 ITGB1 JAG1 KANK2 KAZN KCNA5 KCNAB1 KCNE4 KCNMB1 KGD4 KLHL23 KNOP1 KTN1 LBH LDHB LGALS1 LGALSL LGI4 LIMS2 LINGO1 LMOD1 LPP LRRC10B LSM2 LSM3 LSM5 LYSMD2 MAGED2 MAP1B MAP3K13 MAP3K20 MAP3K7CL MAP7D3 MAP9 MAPRE2 MCAM MDH2 MEF2C MEF2D METRN MFGE8 MGLL MGST2 MGST3 MICOS10 MICOS13 MICU3 MOB2 MPRIP MRGPRF MRPL2 MRPL21 MRPL33 MRPL43 MRPL52 MRPL57 MRPS18B MRPS18C MRPS6 MRPS7 MSN MSRB2 MSRB3 MT-ATP6 MT-ATP8 MT-CO1 MT-CO2 MT-CO3 MT-CYB MT-ND1 MT-ND2 MT-ND3 MT-ND4 MT-ND4L MT-ND5 MT-ND6 MTHFD2 MXI1 MYH11 MYH9 MYL6 MYL9 MYLK MYO1B MYOCD MYOM1 MZT2B NACA NAP1L1 NBDY NCK2 NDRG2 NDUFA1 NDUFA11 NDUFA12 NDUFA13 NDUFA2 NDUFA5 NDUFA6 NDUFAB1 NDUFB1 NDUFB10 NDUFB11 NDUFB2 NDUFB3 NDUFB4 NDUFB7 NDUFB8 NDUFB9 NDUFC1 NDUFC2 NDUFS2 NDUFS3 NDUFS5 NDUFS6 NDUFS7 NDUFS8 NDUFV1 NDUFV2 NES NET1 NEURL1B NEXN NFASC NHP2 NIBAN1 NIPSNAP2 NME4 NOL3 NOP53 NOTCH3 NR2F2 NRARP NRGN NRIP2 NSA2 NSMCE1 NT5C3B NT5DC2 NTF3 NTN4 NTRK2 NTRK3 NUDT4 NUTF2 OAZ2 ODC1 OLA1 OLFML2A OPTN OR51E1 OSBPL9 PABIR1 PARK7 PARM1 PAWR PBXIP1 PDAP1 PDCL3 PDE1A PDE3A PDE5A PDGFA PDGFRB PDHA1 PDLIM5 PDLIM7 PEBP1 PFDN5 PFN1 PGF PHB2 PHLDA2 PHLDB2 PHPT1 PICALM PIN1 PKIG PKM PLAAT3 PLEKHO1 PLN PLP2 PLS3 PMEPA1 PNKD POLR2I POMP PPIA PPM1L PPP1CB PPP1R12A PPP1R12B PPP1R12C PPP1R14A PPP1R14B PPP1R1A PPP2R5A PRKG1 PRPH PSMB6 PSMD4 PTK2 PTMA PTMS PTP4A3 RAB13 RABGAP1 RACK1 RAD23A RALBP1 RALY RAMP1 RAPGEF5 RASGRP2 RASL11A RASL12 RBPMS RBPMS2 RCAN2 RCSD1 RERG RERGL RGS5 RHOA RHOB RHOC ROCK1 ROCK2 ROMO1 RRAD RRAS RSL24D1 RSU1 SBSPON SEC11C SELENOW SEM1 SERPINI1 SGCA SH3BGRL SHPRH SIPA1L2 SIVA1 SKP1 SLC25A3 SLC25A4 SLC25A5 SLC25A6 SLC38A11 SLC8A1 SLIRP SLMAP SMARCD3 SMDT1 SMIM10 SMIM12 SNCG SNRK SNRPE SNRPN SNTA1 SOD1 SOD3 SORBS2 SORBS3 SORT1 SPARCL1 SPECC1 SSBP1 SUSD5 SYF2 SYNE2 SYNGR2 SYNM SYNPO2 SYPL1 SYTL2 TAGLN TAX1BP1 TBC1D1 TBCA TBX2 TCEAL3 TGFB1I1 THRA TIMM17B TINAGL1 TLN1 TMEM38B TMEM47 TMEM51 TNS1 TOMM20 TOMM7 TPM1 TPM2 TRAPPC1 TRMT112 TSC22D1 TSEN34 TSPO TSR3 TTLL7 TUBA1C UBA2 UBL5 UBXN1 UQCR10 UQCR11 UQCRB UQCRC2 UQCRFS1 UQCRH UQCRQ UTRN VAMP2 VASP VCL VDAC2 WDR1 WFDC1 WTIP YBX1 ZC3H13 ZCRB1 ZFAND1 ZFHX3 ZFYVE21 ZNF580

Column: 41556_2022_866_MOESM4_ESM.xlsx-10-Unnamed_61
Caption: from nine patients with a neoplasm and nodal FL samples from ten patients (Fig. **1**)  Supplementary Tables 1–23
Genes (120): ANKRD29 APOC1 APOE APOL6 ARHGAP15 ATP1B1 B2M BIRC3 BTG1 C7 CAMK2D CCL19 CCL2 CCL21 CCN1 CD200 CD74 CD82 CLSTN3 CLU CP CSRP2 CTSC CTSH CTSS CXCL12 CYP1B1 DAAM1 DEPP1 DPT DUSP1 EDNRB EGFLAM EPSTI1 FKBP1A FOS FOSB G0S2 GBP1 GBP4 GGT5 GREM1 HLA-B HLA-DPB1 HLA-DRA HLA-DRB1 ICAM1 ICAM2 ID2 IER3 IFI27L2 IFI35 IFI44L IFIT3 IFITM1 IGFBP3 IL11RA IL15RA IL32 IL33 IL34 ITGA8 JUN KCTD12 LAP3 LIFR LPAR1 LSAMP MAP1LC3A MARCKSL1 MSC MX1 MX2 MYCBP2 NDRG2 NFKBIA NFKBIZ NPB NR2F1 OSBPL8 PARP14 PLAAT4 PLSCR1 PPA1 PSMB9 PSME2 PTGDS RAB13 RARRES2 RBP1 RBP5 RHOU RSPO3 SELENOM SEMA5A SERPINB9 SLC26A7 SOCS1 SOD2 SPATS2L SRSF7 STAT1 TAP1 TMEM150C TMEM176A TMEM176B TNFAIP3 TNFSF10 TNFSF13B TRIM22 TYMP UBE2L6 UGCG VAMP5 VCAM1 WARS1 XAF1 ZEB2 ZFP36 ZFP36L2

Column: 41556_2022_866_MOESM4_ESM.xlsx-10-Unnamed_67
Caption: from nine patients with a neoplasm and nodal FL samples from ten patients (Fig. **1**)  Supplementary Tables 1–23
Genes (479): AARD ABCC3 ABCC4 ABHD17C ABHD2 ABRACL ACER3 ACHE ACKR1 ACOT7 ACTN1 ADAM10 ADAMDEC1 ADGRG2 ADM2 ADRB2 ALDH16A1 ALPK2 ANKRD10 ANKRD29 ANKRD65 ANO9 ANXA7 APOC1 APOE ARGLU1 ARHGAP26 ARHGAP32 ARHGAP42 ARHGEF10 ARL4C ARRDC3 ART4 ASAP1 ATF5 ATL2 ATOX1 ATP11C ATP2B1 B2M BACE2 BCL2A1 BIRC3 BMP2K BTN2A2 C2 C2CD2 C5orf15 CADM1 CADM3 CALHM6 CALR CASK CCDC28B CCL19 CCL21 CCND2 CD14 CD200 CD24 CD40 CD74 CD82 CDC42EP3 CDC42EP4 CDC42EP5 CDC42SE2 CDH11 CDH2 CELF4 CFLAR CHN1 CIRBP CITED4 CLDN5 CLIC2 CLIP3 CLK4 CLMP CLN5 CLN8 CLPTM1 CLSTN3 CLU CMTM6 COL27A1 COL4A4 COTL1 CR1 CR2 CREBZF CSF2RB CSRP2 CSTA CTSH CTSS CTSZ CTTNBP2NL CXCL1 CXCL13 CXCL2 CXCL3 CXCR4 CYBA CYP1B1 DAAM1 DAPK1 DAPP1 DDOST DDX5 DEPP1 DERL1 DES DIAPH1 DLD DMRTA1 DNAJA1 DNAJC7 DNASE2 DNPH1 DOCK10 DPY19L1 DRAM1 DRC9 DSC2 DSP DUSP2 DUSP6 EFNB2 EGLN3 EHD1 EMB EMC10 EMID1 ENC1 ENO1 EPAS1 EPHB6 EPHX2 ERICH1 ERN1 ETV6 EXOC3L4 EZR F11R FADS1 FADS2 FADS3 FAM151A FAM184A FAM3B FBXW5 FCAMR FCER2 FDCSP FGD6 FILIP1L FKBP1A FKBP5 FLNB FMNL2 FNBP1 FOXO3 FUS FUT4 G0S2 GABRG3 GATAD2B GATM GCNT1 GGT5 GNA13 GNAL GNG2 GOLGA8B GOLGB1 GP1BA GPATCH2L GPR137 GRINA HAPLN3 HES6 HEY1 HIF1A HINT1 HIPK2 HLA-A HLA-B HLA-C HLA-DRA HLA-DRB1 HLA-DRB5 HLA-F HMGN1 HMGN3 HPCAL1 HPGD ICA1 ICAM1 ICAM2 IER2 IER3 IFIH1 IFNGR1 IL15 IL27RA IL2RG IL32 IL3RA IL4I1 IL6ST INPP4A IRF1 IRF8 IRS2 ISOC1 ITGAM ITGB4 ITPR1 JAK2 JUN KBTBD2 KEL KIAA0930 KIAA1217 KLHL24 KLHL5 KRT18 KRT8 LACTB LAMA3 LAMC2 LAP3 LGALS9 LGI2 LIFR LPAR1 LRIG1 LRRFIP2 LSAMP LSR LTBP1 LTBP2 MALT1 MAOB MAP1LC3A MAP3K14 MAP4K4 MARCKS MARCKSL1 MCC MDK MICALL2 MID1IP1 MMD MOXD1 MSC MSMO1 MXI1 MYO6 NCEH1 NCK1 NECAP2 NEDD1 NEK6 NFASC NFE2L1 NFE2L3 NFKB2 NFKBIA NFKBIE NFKBIZ NOVA1 NPB NPC2 NPHS1 NPPC NRG2 NRIP1 NRP2 NSMF NT5DC1 NUB1 NXPE3 OTULIN PABPN1 PACS1 PACSIN2 PAPLN PAPPA PAPSS1 PAPSS2 PARK7 PARM1 PAXBP1 PDIA5 PDIA6 PDK3 PDLIM1 PDLIM3 PDLIM4 PDPN PEPD PFKFB3 PFN1 PGF PIK3R3 PKP2 PLA2G4C PLA2R1 PLCB4 PLEK PLXNB2 PMEPA1 PNISR PNRC1 POGLUT1 POPDC2 PPA1 PPFIBP2 PPP1R10 PPP1R15A PPP1R18 PRUNE2 PSD3 PSME2 PTBP3 PTGDS PTPRF PTPRK PTPRM PYCARD RAB11FIP1 RAB13 RAB29 RAB8B RAI14 RAMP1 RAMP3 RARB RARRES2 RASGEF1A RASSF4 RBM4 RBM6 RBP1 RBP5 RBPMS RCL1 RCN1 RELB REPIN1 RFTN1 RGS9 RIOX2 RND3 RNF145 RNF150 RNF19A RNF207 ROBO1 RRAD RSRP1 S1PR3 SARAF SCARA3 SCD5 SELE SELENOM SELENOT SEMA5A SEMA6A SERPINA5 SERPINB6 SERPINB9 SERPINE2 SF3B2 SIL1 SIRAL2 SLC1A2 SLC2A1 SLC2A6 SLC35E1 SLC43A2 SLC9A9 SLCO2B1 SLFN5 SMAD1 SMAP2 SMYD4 SNCAIP SNN SOCS1 SOD2 SORL1 SOX4 SOX8 SOX9 SPAG1 SPATS2 SPIB SQLE SREBF2 SRGAP1 SRGN STARD10 STIM2 STING1 STK17B STRA6 SUSD1 SYNGR2 SYNM SYNPO2 TCF3 TCIM TDRP TES TGM2 THEMIS2 TIFA TLCD1 TMEM119 TMEM123 TMEM150C TMEM158 TMEM163 TMEM176A TMEM176B TMEM178B TMEM219 TMEM37 TMSB4X TNC TNFAIP2 TNFAIP3 TNFRSF1B TNFRSF9 TNFSF10 TNIP1 TNIP2 TNS3 TOM1L1 TP53BP2 TRABD2A TRAF3 TREML1 TRIM16 TSC22D1 TSPAN11 TSPAN15 TTC14 TUBB2B TULP4 TYMP UBD UBE2F UBE2S UGCG UNC119 UQCRC2 VAMP8 VANGL2 VCAM1 VILL VIM VPS37B VWA1 WDR73 WTAP XKR4 YME1L1 YPEL5 ZFP36L2 ZMAT1 ZNF22 ZNF267 ZNF292 ZNF467

Column: 41556_2022_866_MOESM4_ESM.xlsx-11-Unnamed_1
Caption: from nine patients with a neoplasm and nodal FL samples from ten patients (Fig. **1**)  Supplementary Tables 1–23
Genes (196): ABHD5 ADAMTS1 ADAMTS4 ADAMTS9 AKAP12 AMD1 ANGPTL4 APOLD1 ARF4 ARL5B ARL6IP1 ATF3 ATF4 ATP1B3 AVPR1A BAG3 BCL3 BHLHE40 BRD2 BTG1 BTG2 BZW1 C11orf96 CCL2 CCL8 CCN1 CCN2 CCNH CCNL1 CDKN1A CEBPB CEBPD CHD1 CKS2 COL1A1 COQ10B CREM CRISPLD2 CSRNP1 CYCS DDIT3 DDIT4 DDX21 DDX3X DDX5 DNAJA1 DNAJB1 DNAJB4 DNAJB9 DNAJC27 DUSP1 EGR1 EIF1 EIF4A1 EIF4A3 EIF5 ERF ETS2 FABP4 FAM53C FOS FOSB FOSL2 FOXC1 FUS GABARAPL1 GADD45A GADD45B GEM GTF2B H2AX H2AZ1 H3-3B HERPUD1 HES1 HEXIM1 HLA-E HNRNPA0 HNRNPAB HNRNPF HNRNPU HSP90AA1 HSP90AB1 HSPA1A HSPA1B HSPA8 HSPD1 HSPE1 HSPH1 ID1 ID2 ID4 IER2 IER3 IER5 IER5L IFRD1 IGFBP4 IL6 ING1 INTS6 IRF1 JUN JUNB JUND KDM6B KIAA0040 KLF10 KLF2 KLF4 KLF6 KLF9 LDHA LDLR MAFB MAFF MAP1LC3B MARCKSL1 MAT2A MCL1 MIDN MT1A MT1E MT1M MT1X MT2A MYADM MYC NAMPT NFE2L2 NFIL3 NFKBIA NFKBIZ NNMT NOLC1 NR4A1 NR4A2 NR4A3 NUFIP2 NXT1 ODC1 PCF11 PHLDA1 PLEKHO1 PLK2 PLSCR1 PNRC1 POLR1H PPP1R15A PPP1R15B RAB20 RASSF1 RBBP6 REL RGS16 RHOB RND3 RSRP1 SAT1 SBDS SEPHS2 SERPINH1 SERTAD1 SERTAD3 SFPQ SLC25A25 SLC2A3 SLFN11 SOCS3 SRSF2 SRSF3 SRSF7 SSTR2 STAT3 TAF7 THBS1 TIPARP TNFRSF12A TOB1 TPM4 TSPYL2 TUBB2A TUBB4B UAP1 UBB UBC UBE2S UGCG WSB1 XBP1 YBX3 YME1L1 ZFAND5 ZFP36 ZFP36L2 ZNF331

Column: 41556_2022_866_MOESM4_ESM.xlsx-11-Unnamed_6
Caption: from nine patients with a neoplasm and nodal FL samples from ten patients (Fig. **1**)  Supplementary Tables 1–23
Genes (24): ANP32B ARPC5 COXFA4L2 FOXS1 FRZB HLA-A KLHL23 KNOP1 LBH LUC7L3 MEF2C MFGE8 MOB2 MYL9 NET1 OAZ2 PDGFRB PLN PTN RERGL RGS5 SPARCL1 TSC22D1 TXNIP

Column: 41556_2022_866_MOESM4_ESM.xlsx-13-Unnamed_1
Caption: from nine patients with a neoplasm and nodal FL samples from ten patients (Fig. **1**)  Supplementary Tables 1–23
Genes (74): AAK1 ABI3BP ABL2 ARGLU1 ARID5A ARID5B ARRDC3 BCAR1 BMP4 BMPR2 CALD1 CCDC85B CCL2 CCN2 CRIM1 CXCL2 DAB2 DDX21 EDN1 EIF2S2 ENG FAM43A FNBP1 GADD45B GARRE1 GAS6 GBP4 GUCY1A1 H4C3 HIF1A HOXB7 HSPG2 INSIG1 ITGB1 JCHAIN LDLR LIMCH1 LMO2 LRRC32 MACF1 MEIS2 MGP MIDN MPZL2 MYCBP2 NAMPT NCOA7 NFE2L2 NNMT NSD3 PDGFD PIM3 PLEKHO1 PLK3 PTPN12 REL RNF145 RRBP1 SIRAL2 SLCO2A1 SOCS3 SOX4 SULF1 SWAP70 SYNPO TCF4 TGFBR2 THBS1 TNFRSF12A UACA UGCG WSB1 YPEL2 ZFP36L2

Column: 41556_2022_866_MOESM4_ESM.xlsx-13-Unnamed_6
Caption: from nine patients with a neoplasm and nodal FL samples from ten patients (Fig. **1**)  Supplementary Tables 1–23
Genes (102): ADAMTS6 ADH5 ADIPOR2 ANXA2 ANXA3 APOLD1 ARL4A ARRDC2 ATOH8 B2M BST2 C19orf33 CAVIN2 CAVIN3 CD9 CEBPD CFD CHMP5 CLDN5 CRIP1 CTSH DDIT4 DUSP1 FABP5 FKBP5 FOS FXYD5 GLUL GMNN GSN HERPUD1 HEY1 HLA-B HLA-DQA1 HLA-DRB1 HLA-DRB5 HMGB2 HSPA1A HSPA1B HYAL2 IFI27 IFI44L IFI6 IFIT1 IFITM1 IFNGR1 ISG15 JUN KLF2 KLF4 KLF9 KRTCAP2 LAPTM4A LCN6 LIFR LY6E MAP1LC3B MDK MGST2 MIF MT1X MT2A MTUS1 MYL6 NDUFS5 NR4A1 NUDT16 PDK4 PFN1 PHLDA3 PLPP1 PPIC PPP1R14A RGCC RNF115 RNF144B S100A10 S100A11 S100A6 SDHD SELENOW SOX17 SPARCL1 SRGN SRP14 SRP9 TACC1 TAMALIN TIMM10 TIMP3 TMEM100 TMSB10 TMSB4X TSC22D1 TSC22D3 TUBA1A TUBA4A TXNIP TYMP YWHAH ZBTB16 ZFP36

Column: 41556_2022_866_MOESM4_ESM.xlsx-13-Unnamed_12
Caption: from nine patients with a neoplasm and nodal FL samples from ten patients (Fig. **1**)  Supplementary Tables 1–23
Genes (17): APP ARGLU1 DEPP1 EIF2S2 ENG GIMAP4 GIMAP8 H4C3 ITGB1 JCHAIN MAP3K11 RNF145 RRBP1 SERBP1 STAT3 TGFBR2 TNFSF10

Column: 41556_2022_866_MOESM4_ESM.xlsx-13-Unnamed_17
Caption: from nine patients with a neoplasm and nodal FL samples from ten patients (Fig. **1**)  Supplementary Tables 1–23
Genes (55): ACTB ADIRF APOLD1 ARL4A ARRDC2 ATP5F1C C19orf33 CAV1 CAVIN2 CD9 CFD CRIP1 DDIT4 DUSP1 EGR1 FKBP5 FOS FOSB GSN HERPUD1 HLA-DQA1 HLA-DRB1 HLA-DRB5 HSPA1A HSPA1B HYAL2 IFI27 IFI6 IFIT1 IFITM1 IFNGR1 ISG15 JUN JUND KLF2 KLF9 KRTCAP2 MIF MT2A MTUS1 MYL12A NR4A1 PLPP1 PPDPF SPARCL1 SRGN SUB1 TMSB10 TMSB4X TSC22D1 TSC22D3 TUBB4B VAMP8 ZBTB16 ZFP36

Column: 41556_2022_866_MOESM4_ESM.xlsx-13-Unnamed_23
Caption: from nine patients with a neoplasm and nodal FL samples from ten patients (Fig. **1**)  Supplementary Tables 1–23
Genes (105): AAK1 ABCF1 ACTN4 ADAMTS9 ANGPT2 ARGLU1 ARHGEF12 ARRDC3 CCND1 CD36 CD46 CPNE5 CRYBG3 CX3CL1 CXCR4 DDX21 DEPP1 DGKD DLL4 EFNB2 ESM1 ETS2 FAM43A FERMT2 FLT1 FOXO1 GADD45A GARRE1 GBP4 GJA1 GPRC5B GTF2I H1-4 H4C3 HHEX HIC1 HLX HSPG2 INSR ITGA8 ITGB1 IVNS1ABP JCHAIN KDR KMT2E KNOP1 LIMCH1 LRRC32 MACF1 MAST4 MCAM MECOM MEIS2 MGLL MLEC MMRN2 MPZL2 MYH9 MYO10 NDRG1 NOTCH4 NRIP1 PCDH17 PHACTR2 PKIG PLEKHG1 PLK2 PLPP3 PTPN12 RAI14 RAPGEF5 RASGRF2 RBP1 RBP5 REL RFLNB RRBP1 SAT1 SIRAL2 SLC14A1 SNRK SON SOX4 SPTBN1 SRSF4 STC1 STC2 SYNE1 SYNE2 SYNPO TBC1D1 TCF25 TCF4 TGFBR2 TGM2 TIPE1 TMEM47 UNC5B UTRN WARS1 WSB1 WWTR1 YTHDC1 ZEB1 ZNF704

Column: 41556_2022_866_MOESM4_ESM.xlsx-13-Unnamed_28
Caption: from nine patients with a neoplasm and nodal FL samples from ten patients (Fig. **1**)  Supplementary Tables 1–23
Genes (115): ACKR1 ACTB ADIRF ANXA1 ANXA2 ARF5 ARL4A ARRDC2 ATOH8 B2M BTG2 CA4 CALCRL CCN1 CD300LG CDA CDC42EP4 CDK2AP1 CEBPB CEBPD CETP CFD CFH CNN3 COL15A1 CRIP1 CSRNP1 CYTL1 DDIT4 DUSP1 DYNLL1 EDN1 EGR1 ERH FAM107A FKBP5 FOS FOSB FTH1 FXYD5 GSN HERPUD1 HLA-DRB1 HLA-DRB5 HSPA1A HSPA1B HSPA8 HTRA1 HYAL2 ID1 ID2 ID3 IER2 IER3 IFI27 IFI44L IFI6 IFIT1 IFITM1 IFNGR1 ISG15 ITM2A JUN JUNB JUND KLF2 KLF4 KLF6 KLF9 KYNU LCN6 LIFR LY6E MAP1LC3B MGP MIF MT1X MT2A MTUS1 MXD4 MYL12A MYL9 NQO1 NR4A1 PDK4 PLPP1 PPDPF PPIA PRCP RAMP3 RBM3 RGCC RHOB RNF115 S100A10 S100A11 S100A6 SCP2 SELENOP SELENOW SERPINI1 SGK1 SH3BGRL3 SPP1 SRSF3 TMEM204 TMSB4X TPM1 TSC22D3 TUBA1A TXN UBB VAMP8 ZBTB16 ZFP36

Column: 41556_2022_866_MOESM4_ESM.xlsx-13-Unnamed_39
Caption: from nine patients with a neoplasm and nodal FL samples from ten patients (Fig. **1**)  Supplementary Tables 1–23
Genes (10): ATOH8 B2M CEBPD DUSP1 FKBP5 FOS IFI27 TSC22D3 ZBTB16 ZFP36

Column: 41556_2022_866_MOESM4_ESM.xlsx-13-Unnamed_45
Caption: from nine patients with a neoplasm and nodal FL samples from ten patients (Fig. **1**)  Supplementary Tables 1–23
Genes (135): ABCF1 ACTN1 ACTN4 ADAMTS9 AKAP13 ALPL ANKRD65 APLNR ARGLU1 ARHGEF12 ARID5B ARPC5L ARRDC3 BAG3 BCL3 C11orf96 C2CD4B CCDC85B CCND1 CD93 CFAP20 COL4A1 COL4A2 COTL1 CRYBG3 CX3CL1 CXCL12 DAB2 DDX21 DLC1 EFNB2 EIF2S2 EIF3J EIF5B ESAM ETS1 ETS2 EXOC3L2 FAM110D FAM167B FAM43A FERMT2 FSCN1 GJA1 GNAI2 GPR146 GPR4 H4C3 HDAC7 HIF1A HSPG2 ICAM2 IL32 IL3RA INSR ITGB1 JCHAIN KDR KNOP1 LAMB1 LIMCH1 LITAF LMO2 LRRC32 MACF1 MAP4K4 MAST4 MCAM METAP2 MGLL MIDN MLEC MRPL17 MSN MSX1 MT-ATP8 MYH9 MYO1B NECTIN2 NNMT PCDH17 PDLIM1 PIM3 PKIG PLAU PLEKHG1 PLPP3 PLVAP PNP PTPN12 RAB13 RAI14 RALGDS RBP5 RBP7 RBPMS RCAN1 RELL1 RFLNB RGS3 RNF145 ROBO4 RRBP1 S100A16 SEMA6B SERBP1 SERPINH1 SIRAL2 SNRK SOCS3 SOX4 SPNS2 SPRY1 SRSF4 STC2 SYNPO TBC1D1 TCF4 TCIM TGFBR2 TGM2 THY1 TM4SF1 TNFRSF1B TPM4 TRIM47 UGCG UPP1 VAMP5 VASP VGLL4 VWA1 WARS1 YBX3 YPEL2
